Source: Rummagene, which extracts columns of genes from supplementary tables. Genes are given as human symbols even where the study used another organism, and not in the table's order.

Genes (8): PRPF31, PRPF8, NR2E3, GJA1, AIPL1, USH2A, CRX, KCNJ13
Column: ijms-23-15276.nxml--Retinal_Disease
Caption: development or contribute to the development of therapeutic approaches based on iPSC-derived retinal cells (**Table 2**)  Applications of CRISPR/Cas9 technologies combined with iPSCs in the study and treatment of retinal degenerative diseasesXLRPRP, LCA10RP11RP13/arRPESCSXLRSLCA16USH2ALCA7adRPODDDLCA4

Paper: PMC9735568
